Paper: PMC7297361
Gene lists read by software from the paper's tables and supplementary files (Rummagene). Names were converted to human gene symbols, whatever the organism studied; row order is not kept.

Column: jpr-13-1385.nxml--Diagnosis
Caption: and only 4 studies have a PEDro score ≤5 indicating low quality. Furthermore, in **Table 2**  Type of Magnetic Field and Parameters Used in the Included StudiesOAPFSISCNPHOLBPFMBPLBP (Unilateral Radicular Pain)LM (Lumbar Myalgia)PFP
Genes (6): HP FMOD PRF1 CNP LBP PDGFB
